Paper: PMC11762513
Gene lists read by software from the paper's tables and supplementary files (Rummagene). Names were converted to human gene symbols, whatever the organism studied; row order is not kept.

Column: 13023_2025_3546_MOESM2_ESM.xlsx-Foglio1-ABCD4
Genes (104): ACAD8, ACADM, ACADS, ACADSB, ACADVL, ACAT1, ADK, AHCY, ALDH3B1, ALDH5A1, AMT, ARG1, ASL, ASS1, AUH, BCKDHA, BCKDHB, BTD, CA5A, CBS, CLPB, CPS1, CPT1A, CPT2, DBT, DLD, DNAJC19, ETFA, ETFB, ETFDH, ETHE1, FAH, FLAD1, GAA, GALC, GALE, GALK1, GALM, GALT, GCDH, GCH1, GCSH, GLA, GLDC, GLUD1, GNMT, HADH, HADHA, HADHB, HCFC1, HLCS, HMGCL, HMGCS2, HPD, HSD17B10, IDS, IDUA, IVD, LMBRD1, MAT1A, MCCC1, MCCC2, MLYCD, MMAA, MMAB, MMACHC, MMADHC, MMUT, MTHFR, MTR, MTRR, NADK2, NAGS, OAT, OPA3, OPLAH, OTC, OXCT1, PAH, PC, PCBD1, PCCA, PCCB, PPM1K, PRDX1, PRODH, PTS, QDPR, SLC22A5, SLC25A13, SLC25A15, SLC25A20, SLC25A32, SLC52A1, SLC52A2, SLC52A3, SLC6A9, SLC7A7, SPR, SUCLA2, SUCLG1, TAT, TMEM70, WWTR1

Column: 13023_2025_3546_MOESM5_ESM.pdf-0-Gene_considered_for_the
Genes (5): ASS1, BTD, CUBN, GALE, MAT1A

Column: 13023_2025_3546_MOESM5_ESM.pdf-0-Unnamed_2
Genes (13): ACADS, ACSF3, BCKDHA, CBS, CD320, CPS1, CUBN, GALK1, HADHA, MMACHC, MMADHC, SLC25A13, SUCLG1
